Paper: PMC8292909
Source: Rummagene, which extracts columns of genes from supplementary tables. Genes are given as human symbols even where the study used another organism, and not in the table's order.

Column: ADVS-8-2004846-s002.xlsx-Sheet1-Unnamed_1
Caption: Supporting Information  Click here for additional data file
Genes (567): AAK1 ABTB3 ACHE ACO1 ACSF2 ACSS3 ADAM10 ADAM9 ADAMTS10 ADGRL1 AFAP1 AGPAT1 AHDC1 AHI1 AHNAK AJUBA AKAP1 AKR1B10 ALPL ALX4 AMER1 AMN1 ANGPTL4 ANKRD11 ANKRD26 ANKRD36C ANKS6 AP3M2 APBB1 APOO ARHGAP11A ARHGAP22 ARHGEF10L ARHGEF40 ARID3A ARL8A ASAP1 ASNSD1 ATN1 ATP1A1 ATP1B1 ATP2B4 ATP5PB ATXN7L1 B3GLCT BARD1 BARHL2 BCL7B BCL7C BCL9L BCOR BGN BMP7 BORCS8 BRCA1 BRD4 BTBD17 C1orf174 C2CD3 C2orf68 C6orf120 CADM4 CALD1 CAMK1G CAV1 CBFB CBX2 CC2D2B CCDC183 CCDC61 CD248 CD276 CD40 CD81 CD99 CDC42EP4 CDC42EP5 CDC45 CDH11 CDH2 CDK18 CDK19 CENPT CEP41 CFAP97 CFDP1 CHCHD4 CIZ1 CLK4 CMC4 CNRIP1 COBLL1 COL11A1 COL21A1 COL3A1 COL4A1 COL5A1 COL5A2 CPNE4 CREBBP CRIP1 CRIPT CRLF1 CRTC3 CTDSP1 CTSL CUEDC2 CUX1 CXXC5 DAB2 DCAF10 DCDC2 DCLK1 DDR2 DHRS4 DIXDC1 DLX5 DLX6 DNAJB2 DPYD DUSP16 DUSP6 EARS2 EFNB3 EHBP1L1 EHD2 EIF4A2 ELAVL3 EMSY ENAH ENDOG ENOSF1 ENPP1 EP300 EPC1 EPHB2 ERCC8 ERP44 ERRFI1 ESRRA F3 F8 FADS2 FAF2 FAM107B FAM110A FAM114A1 FAM13B FAM161A FAM219B FAM43A FAN1 FANCL FAR1 FAT1 FAT4 FBLN1 FBLN5 FBN1 FCAMR FEZ2 FGF13 FKBP9 FLT1 FMNL2 FOXJ2 FOXP1 FOXP4 FRG2 FRMD4A G2E3 GAB1 GAB2 GABPB2 GALNT1 GALNT2 GAP43 GBP6 GLIPR2 GLT8D1 GNAI1 GOLGA5 GPC4 GPD1 GPN3 GRIP2 GSN GTF2IRD1 H1-3 HACD2 HDAC7 HDAC9 HECA HES1 HMCN1 HMG20A HMGB2 HNRNPH3 HOXB7 HOXC10 HPS3 HSPB1 ICAM1 IFT38 IGFBP2 IGFBP4 IGSF10 IL33 IMPA2 INPP4B INPP5A INPP5F INSR IRF2 IRF2BP2 IRF2BPL IRS1 IRX5 ITGA1 ITGA7 ITGAE ITGAV ITGB5 ITGB6 ITM2B ITM2C ITPK1 JAG1 JAKMIP3 JAM2 JOSD1 KANK2 KCNAB2 KCTD15 KCTD2 KDM6B KIF18B KIF21B KIZ KMT2C KMT2D KRT18 L1CAM LAMB2 LAMC1 LARP6 LDB1 LDLR LHPP LIPI LOX LOXL1 LOXL2 LRP11 LRRC45 LRRC4B LTBP3 LYN MAFB MAGED4 MAGI1 MAGOH MAML1 MAML2 MAMLD1 MAP2K5 MAPK6 MBD3L3 MCAM MCRIP2 MDK MED12 MED15 MED19 MED23 MEIS1 MICALL2 MICU1 MID1 MIDEAS MIS18BP1 MKNK2 MLLT10 MLLT3 MMP1 MMP2 MND1 MOB3A MPHOSPH9 MPLKIP MRC2 MXRA7 MYADM MYH1 MYL1 MYO9A MYOF NAB2 NAV1 NCK1 NCKAP5 NCOA1 NCOA6 NCOR2 NDNF NECTIN2 NEK6 NES NFAT5 NFATC4 NFIA NFKBIA NHSL2 NOL4L NPTN NPTXR NPW NR2C2 NRBP2 NRCAM NRGN NRP1 NT5E NTHL1 NUDT18 NUDT8 OARD1 ODF2 OLFML3 OSBPL11 OSMR OTX2 P3H2 P3H3 P3H4 PAG1 PALM PALM3 PAPPA PARD6G PAWR PBX3 PCBP4 PCGF2 PCOLCE PCTP PDE1A PDGFRB PFDN5 PGK2 PHC1 PHF14 PHLDA3 PHLDB2 PHLDB3 PIAS2 PIDD1 PIGK PIK3C2B PITPNC1 PJA1 PJA2 PKIB PKP1 PLAU PLEKHG2 PLP2 PNKD PNMA2 POGLUT3 POLH PPDPF PPIP5K1 PPP1R14B PRELID1 PRELID3B PRIMPOL PRKACB PRKCE PRKX PRNP PROSER2 PRPH PRPS1 PRRX2 PRSS3 PTPRH PTPRS PYCR1 QPRT QSER1 R3HDM2 RAB31 RAB34 RAB3B RAB4B RAB5B RAB6C RAB8A RAD51D RAI1 RAI14 RALB RAP1A RAPGEF1 RAX RBMS2 RBMS3 RBPMS RCAN1 RCOR2 RELL1 RFXAP RNF10 ROBO2 ROMO1 RRAS RRAS2 RTEL1 RTKN RTN1 RTN4R S100A10 S100A4 S100A6 SALL1 SAMD11 SAMM50 SEC61G SELENBP1 SERF2 SERPINB7 SERPINF1 SESTD1 SFR1 SFT2D3 SH3BP2 SH3PXD2A SHANK1 SHROOM2 SIRPA SIVA1 SKA2 SLC1A5 SLC26A2 SLC29A1 SLC35F6 SLC38A2 SLC39A14 SLF1 SMAD3 SMARCD3 SOX1 SOX13 SOX2 SOX5 SOX6 SOX9 SPHKAP SPOP SPP2 SRGAP1 SRP14 SS18 SSBP2 SSBP4 ST3GAL4 STK36 STOM STX3 STX8 SUFU SUGCT SVIP SYNPO SYT6 TACSTD2 TAGLN TAGLN3 TASOR TBC1D16 TBC1D2 TBL1XR1 TBP TBX18 TCEA2 TCEAL8 TCF20 TCF7L1 TCF7L2 TCHP TCIM TCP11L1 TDO2 TEAD3 TENM1 TET3 TFAP2A TFDP1 TFEB TFPI TGIF1 THAP11 THAP4 THUMPD2 TIMM21 TIMP2 TINF2 TLE2 TMEM192 TMSB15B TMSB4X TNC TNFRSF10A TNRC6A TNRC6B TOMM20 TOMM22 TOX3 TP53INP2 TP73 TPBG TPM2 TPPP3 TRERF1 TRIM11 TRIM3 TRIM58 TRMT9B TRPC4AP TSKU TSPAN9 TTLL11 TTN TTYH3 TUBAL3 TUBB1 UBE2F UBXN2B UNCX USP26 USP29 USP6NL VAV1 VBP1 VSTM2L VTI1A WDR76 WWC3 YLPM1 ZAP70 ZBED6 ZDHHC20 ZDHHC21 ZFHX2 ZFHX3 ZFYVE21 ZGRF1 ZHX3 ZNF106 ZNF217 ZNF219 ZNF382 ZNF385A ZNF395 ZNF430 ZNF703
